Paper: PMC11914417
Gene lists read by software from the paper's tables and supplementary files (Rummagene). Names were converted to human gene symbols, whatever the organism studied; row order is not kept.

Column: 12672_2025_Article_2055.nxml-Table_1-DRGs; 12672_2025_Article_2055.nxml-Table_2-DRGs
Genes (15): ACTB, FLNA, FLNB, GYS1, LRPPRC, MYH9, NCKAP1, NDUFA11, NDUFS1, NUBPL, OXSM, RPN1, SLC3A2, SLC7A11, TLN1

Column: 12672_2025_Article_2055.nxml-Table_3-ID
Genes (8): CCL11, CXCL10, CXCL13, DDC, INHBB, KLK10, SCG2, VSIG4
